Paper: PMC10769850
Gene lists read by software from the paper's tables and supplementary files (Rummagene). Names were converted to human gene symbols, whatever the organism studied; row order is not kept.

Column: pnas.2315865120.sd02.xlsx-Secondary_Gene_Summary_T5_vs_UI-id; pnas.2315865120.sd02.xlsx-Secondary_gdata_T5_vs_UI-id
Genes (219): FFAR4, MCTP2, PDK4, ITPKA, CRLS1, TYR, VCY1B, PDCD10, PNOC, JAK3, CYP4A22, WIPF3, ZNF226, KCNS1, FBXO31, ZNF154, TENT4A, ADPRH, CKM, SEC23A, PIN1, LKAAEAR1, NFIX, MDFI, ADAMTS19, SLC7A3, PLEKHH1, OSBP2, STAT1, LINGO1, CDCP1, PIGY, RGS7, FOXQ1, FNDC5, NARF, STK24, NUDT5, DSCC1, CLEC16A, MYOZ3, TEAD2, NR1I2, XPO5, NF2, XPC, VEPH1, TMEM145, USP32, EXD2, SLC49A3, PEX19, TSPYL6, ZNRF1, KLF10, PROSER3, ADIRF, YPEL5, CCSER1, TECPR1, SLC35E4, EFCAB14, INS, TRAPPC9, FRYL, CLDN22, NAIF1, ADAM2, FKRP, VGLL1, PCDHB11, LEFTY1, UBE4A, OR4F3, DUOX1, SMARCA2, UGT1A5, WDR44, KRT19, RPP21, HOXB2, INTS14, L3MBTL3, LRRC43, ZSCAN5A, FKBP15, ARMC2, SPIRE2, RAB44, F8A1, GALC, NOP9, LCMT2, A1BG, MORF4L2, POTEB, GALK1, FAM90A1, UBALD1, MLST8, MRAP, ZIC4, CHODL, PRAMEF7, CTNNA1, TIMM17A, PROS1, CCDC6, TIGIT, OR2A25, HMGCS1, THY1, NUDT6, IFNGR2, NOP14, CCDC85B, CD151, SPEM2, TCL1A, CEBPE, MED10, PYROXD2, OR9I1, LRRC42, NIN, FXYD3, TRPC7, ENPP2, TBC1D28, ZNF664-RFLNA, LSM7, EARS2, PRR5, ARHGAP1, GALE, WDR83OS, RNF224, GK, UQCR10, CNR2, INTS15, IFNGR1, GPN3, UBE2A, ULBP1, UGT1A3, CCDC86, TTC22, PNKP, ODF2L, FAM25C, RESF1, CCR8, IL20RB, GAR1, SETD1B, CCDC7, ZNF205, SURF6, SERPINA4, NCAPD2, C1GALT1C1, PAX1, IRF1, KRT4, ORAI3, CAGE1, TRHR, ERBB3, PAQR6, CLIC2, TSPO2, ANKS3, IFT70A, FERD3L, JAK2, ZNF75A, TAF4, SLC25A3, SLC1A6, RHOBTB1, SCYL3, RPP38, TADA2A, NPBWR2, BCAT1, ACP6, BUD23, PPWD1, KRTAP5-3, NOLC1, UBE2B, FPR2, INO80C, ULK2, EN1, S100A5, TRPC1, RALGAPB, GMFG, MED7, CARM1, MAZ, FN3KRP, MOGS, HPS1, TMEM273, FAM180A, SNRNP25, SIGMAR1, CAPZA3, SELE, PPY, C8orf74, HSPA6, RIOK3, SLC4A7, GPC2, TMEM260

Column: pnas.2315865120.sd03.xlsx-ISG_Gene_Summary_T5_vs_UI-id; pnas.2315865120.sd03.xlsx-ISG_gdata_T5_vs_UI-id
Genes (335): UNC5A, ATP10D, PSMB9, TRIM38, MITD1, HELZ2, IGFLR1, CIITA, IFIT5, REC8, LIPH, BTN3A2, STAT3, DCHS1, UBE2L6, BST2, PMAIP1, FRMD4B, SGPP2, SEMA3E, MDGA1, SOX7, TGM2, NCKAP5, TAPBPL, HELB, PML, CEP162, SOCS1, SHFL, PARP9, GLI3, GBP2, PLAAT4, ACY3, RASGRP3, NT5C3A, PSMB8, SH3BP2, IFI44, TRIM22, PARP3, MAPK8IP2, NUCB1, NFE2L3, ITPKC, ADAMTSL4, GSDMD, ZNFX1, RHBDL3, MOV10, PARP10, ACTL8, PLEKHA4, BTN3A1, CD274, TBX3, C1S, CA13, PRKCG, RAB20, C1R, VPS9D1, FAS, STAT2, VASH2, CLEC2B, CFH, UNC13A, CLDN23, TDRD7, TNFRSF14, USP18, NREP, PRRT2, PSMA4, SLC25A28, HDX, CADPS2, NFIX, MT2A, OAS1, DDX60, PIK3AP1, PSMB10, FLT3LG, EIF2AK2, PLA1A, LXN, ST8SIA4, B2M, ERAP1, LY6G5B, UBD, TMEM229B, IFI35, RBCK1, PRRG4, GTPBP1, PHF11, PPA1, ACSL5, BTN3A3, CXCL2, MAP3K8, ISG20, PRDM1, ERAP2, CLSTN3, EVA1C, CACNG6, HEG1, SP110, IRF1, CXCL5, JAK2, HERC6, DDX60L, STAT1, NUB1, PLXNC1, DNPEP, CSF1, MICU3, LIPT1, LYPD1, BATF3, EXOC3L1, SP140L, HSBP1L1, PUS3, RAB27A, LGALS3BP, RIGI, IL18BP, MLKL, GPR37, IRF8, SAMD9L, DRAM1, HK1, PDGFRL, BCO1, HFE, PLPP3, DOCK4, IFI6, IFIT2, CAND2, IL15RA, TRIM14, HLA-B, OPTN, SEPTIN4, PLSCR1, CCDC68, SLC25A22, TRANK1, FBXO6, IFITM2, TLR3, BATF2, SAMHD1, CYLD, IFITM3, RNF24, CRISPLD1, SOD2, NNMT, SCML1, MOB3C, MX1, GJD3, NLRC5, KIAA1614, PLD5, TCAF2, IRF9, CD40, ARID5B, PSME1, SHISAL1, XRN1, UBA7, APOBEC3F, TNFRSF1B, IFI30, TMCC3, TRIM21, IDO1, CPM, DTX3L, CTSL, TRAFD1, CA11, OASL, BACH1, IL32, RARRES1, HK2, IFIT1, GSTK1, ADGRF4, IL22RA1, DYSF, CMPK2, ATF3, PSME2, MSRB1, CFB, FBLN5, FAM117B, IKZF2, HLA-E, TRIM69, CBR3, TRIM34, C4B, NUDCD1, CHRM3, OAS2, TTLL6, IFI27, SLC2A12, COL27A1, CISH, CTRL, TYMP, PARP14, RNF19B, SIX1, APOL6, ZMYND15, SFMBT2, CTSS, ADGRE1, CD74, WARS1, LAMP3, ABHD16A, HLA-C, OGFR, PHACTR1, KCNJ2, C4A, ASPHD2, MCUB, MMP25, ALPK1, CD14, RPS6KA5, CASP4, WDR25, SEMA3F, TNFSF10, MUC1, CTSO, SYNE2, SNTB2, GBP1, MAFF, CD38, HLA-F, GBP3, SLC12A7, ICAM1, ADAR, OAS3, B4GALNT3, DENND5A, CRYBG1, TRIM31, TAPBP, IFIH1, SQOR, RNF114, DPYD, TAP2, APOL3, GABARAPL1, IL18R1, IFI16, CD47, CDK18, CREG1, SLFN11, CASP8, IRF2, LAP3, SP100, LMO7, ISG15, IFIT3, APOL1, DIO2, GSDMB, ANXA2R, ANK2, APOL2, BMAL2, IL15, FOXP1, AGT, NAMPT, HLA-A, ADAP1, CALCOCO2, SAMD9, GBP4, SEC16B, CCL2, HAPLN3, SLC7A2, NMI, CXCL12, CRYZL2P-SEC16B, CEACAM1, EFCAB12, IRF7, C3, LHX9, LGALS9, ENOX1, CFI, SOCS3, TRIM25, TAP1, RNF213, HNF4G, CASP7, RAB43, CIMAP1B, MAP2, PARP12, PLSCR4
